Paper: PMC2099441
Gene lists read by software from the paper's tables and supplementary files (Rummagene). Names were converted to human gene symbols, whatever the organism studied; row order is not kept.

Column: 1476-4598-6-61-S2.xls-Feuil1-Unnamed_0
Caption: Gene expression profiling, for genes involved in regulating apoptosis, in A549, MCF-7 and HepG**2**  Additional file 2Gene expression profiling in A549, MCF-7 and HepG2 cells incubated with or without etoposide under normoxic or hypoxic conditions. Data are given for the 62 genes for which there was a significant variation in expression for at least one of the conditions. Cells were incubated under normoxic (N) or hypoxic (H) conditions with or without etoposide (e, 50 μM) for 16 hours before RNA extraction, reverse-transcription and cDNA hybridization, as described in Materials and Methods. Each value is the average of three ratio values calculated from three independent experiments ± 1 S.D. Mean ratios indicate a fold-increase or decrease in gene expression. They are highlighted in blue if statistically non significant, in yellow for quantitative data and in green for qualitative data, given with + or - signs (according to the inserted table)  Click here for file
Genes (54): CDC6, CSE1L, TNFRSF10B, BAX, E2F1, IGF2R, GAPDH, MAPK1, TRAF2, CDK4, FADD, MDM2, CDK7, TFRC, HK1, TNFRSF1A, IGFBP3, TNFRSF10A, YWHAZ, PCNA, GSR, BAK1, BAD, MDH1, MAPK3, BIRC5, CD70, MAPK9, BNIP3, TFDP1, GRB2, CLK1, CLU, DFFA, CDK9, POR, MAP2K1, MCL1, CDK2, IGF2, BCL2L1, GPX1, PLK1, CDKN1A, MGST1, GADD45A, IGFBP2, RAF1, IGFBP4, TUBA1B, CCND1, BID, FAS, AKT1
